Gene lists read by software from the paper's tables and supplementary files (Rummagene). Names were converted to human gene symbols, whatever the organism studied; row order is not kept.

Genes (21): CD274 CD276 CD40 CD47 CD80 CD96 GAPDH HHLA2 HLA-A HLA-B ICOS KLF13 NCR3LG1 NECTIN2 NECTIN3 PDCD1LG2 PVR SELPLG TNFSF9 VSIG4 VTCN1
Column: ADVS-12-e06688-s001.docx-8-Name

Paper: PMC12407320
